Paper: PMC11494295
Source: Rummagene, which extracts columns of genes from supplementary tables. Genes are given as human symbols even where the study used another organism, and not in the table's order.

Column: pnas.2406936121.sapp.pdf-2-Unnamed_1
Genes (5): ATG5, ATG7, ENO2, KRAS, MYC
